Paper: PMC4336815
Gene lists read by software from the paper's tables and supplementary files (Rummagene). Names were converted to human gene symbols, whatever the organism studied; row order is not kept.

Column: v1.xml-Table_1-Gene
Genes (7): BMP2 BMP4 BMP7 CER1 CHRD GAPDH GREM1
